Paper: PMC10901070
Gene lists read by software from the paper's tables and supplementary files (Rummagene). Names were converted to human gene symbols, whatever the organism studied; row order is not kept.

Column: crc-23-0258-s01.xlsx-Tabelle1-Table_S1
Genes (38): ACSL1 AGRN AIFM3 C3AR1 CHRNG COL5A1 COX11 CYP26B1 DEK DNAJC12 DPP4 DUSP1 ESPL1 FHL2 GALNT3 GLIPR1 GRM8 HBEGF IL10RA IL13RA1 JAG1 MRTO4 MSX1 NABP1 PAM PC POLR3GL RXRG SIT1 SNRPG STIP1 TES TRAT1 TRO UBAC1 UPP1 YKT6 ZFP36
